Paper: PMC8851282 (part 2 of 2)
Gene lists read by software from the paper's tables and supplementary files (Rummagene). Names were converted to human gene symbols, whatever the organism studied; row order is not kept.

Column: mmc2.xlsx-abt_full-Gene_old_names
Genes (299): ACAP2, ADGRD1, ADGRL4, ADH1A, ADH1B, ADH1C, ADRB2, AGMO, AHNAK2, AKIRIN2, ALYREF, ANXA3, ANXA7, APP, ARCN1, ARHGAP5, ARL6IP1, ATG5, ATP5MC1, ATP6AP2, ATRAID, AZIN1, BAG6, BHLHE41, BLOC1S4, BMP1, BMP2, BMPR2, BRF1, BRF2, C1QBP, CA8, CAMK2D, CBR1, CCL11, CCL13, CCL19, CCN1, CCT8, CD47, CD81, CDC50A, CDK11B, CERS2, CFL1, CHODL, CHRDL1, CIBAR1, CKB, CLEC3B, CLNS1A, CLTC, CNOT4, COL18A1, COL3A1, COPB1, COPZ1, CPXM1, CREBBP, CRYAB, CSRP1, CTSD, CTSV, CXCL13, CXCL14, CXCL2, CXCL3, DACT2, DDX3Y, DDX6, DENND5A, DNAJB1, DNAJB9, DNAJC3, DPH3, DUSP1, DYNLL1, DYNLRB1, EEF2, EGFL6, EGFR, EGR2, EHD1, EHD2, EHD4, EIF2S3, EIF3B, EIF3H, EIF3I, EIF3M, EIF4A3, EMC3, FDX1, FDX2, FNDC1, FTH1, FUBP1, GADD45A, GAPDH, GAS6, GASK1B, GCLM, GET4, GGNBP2, GLUD1, GPC3, H1-0, HAS1, HDLBP, HES1, HMGCS1, HMGN3, HNRNPAB, HNRNPF, HNRNPK, HNRNPLL, HNRNPR, HPRT1, HSPA5, HSPA8, HSPD1, HYPK, IDNK, IFNGR1, IFNGR2, IFT43, IL17RA, IL1R2, IL6, ISG15, JAK1, JMJD1C, KCTD12, KDM2A, KDM6B, KDM7A, KDSR, KIF2A, KMT2C, KRIT1, LAMA2, LAMTOR2, LGALS2, LGMN, LLPH, LMAN2, LTBR, LUM, MANF, MAP3K1, MAPK9, MARF1, MATR3, MBNL1, MED13, MED21, MED7, MIEN1, MOB3C, MPC2, MRPL12, MSMO1, MSRB1, MT-CO1, MT-CO3, MT-CYB, MT-ND2, MT-ND4L, MT-ND5, MYOC, MZT2A, NAA15, NDRG1, NDUFAF3, NFIC, NFKBIA, NOP10, NOP56, NPTN, NR4A2, NRBP1, OTUD1, OXCT1, P3H3, PDIA3, PDIA6, PDS5B, PGF, PIM1, PITPNA, PJA2, PLIN2, PNRC1, PPP1R14B, PRG4, PRMT1, PRMT2, PROS1, PRRX1, PSMB8, PSMC4, PTN, PTP4A2, PTX3, R3HDM1, R3HDM4, RAB2A, RAB5A, RAB5C, RAB9A, RAPGEF6, RBFOX2, RCAN1, RCHY1, REEP3, RELA, RHOG, RPL10A, RPL13A, RPL29, RPL36A, RPL39, RPL6, RPLP2, RPS4Y1, RPSA, RSRP1, S100A6, SAT1, SCARB2, SCN7A, SEC11C, SEC22B, SEMA3C, SEPTIN7, SERPINA3, SERPINF1, SF1, SGK1, SIGMAR1, SIRPA, SLC25A3, SLC25A5, SLC29A1, SLIT3, SMARCA2, SMCO4, SMS, SNX21, SPARC, SPTSSA, SRM, SRSF7, SRSF9, SRXN1, STEAP4, SULT1E1, SVEP1, SWT1, TAF7, TCF4, TEN1, TGFBR2, TIMM13, TINAGL1, TM4SF1, TMEM14C, TMEM237, TMEM242, TMEM248, TMEM256, TMEM258, TMEM263, TMEM43, TNFRSF1A, TOMM5, TPM2, TRA2B, TRIOBP, TSC22D1, TSC22D3, TSHZ1, TSPAN4, TUBA1C, UBAP1, UFM1, UQCC3, UQCRB, VAMP7, VCAN, VMP1, WIPF1, XBP1, YBX3, ZCCHC24, ZEB2, ZFAND6, ZFHX3, ZNHIT1

Column: mmc2.xlsx-doxo_cdkn2a_up-Gene_name
Genes (116): AEBP1, AP3S1, ATP6V1A, ATP6V1E1, ATP6V1H, B2M, B4GALT5, BST2, BTG1, C1QTNF6, C2, C4A, C4B, CAMK2D, CCL13, CCL2, CCL7, CCND2, CD44, CDKN2A, CEBPB, CLDN10, CLIC4, COL1A1, COL1A2, COL3A1, CPED1, CPXM1, CRYAB, CTSK, CXCL2, CXCL3, DDX3X, DHX15, EIF3J, EIF4E, EIF5, ERRFI1, FN1, FOSL1, FTL, FUBP1, GDF10, GRAMD2B, H2AZ1, HACD2, HDGF, HIF1A, HIGD1A, HMOX1, HTRA1, IER5, IFI16, IFITM3, IGF1, IGF2BP2, IL6, IRF7, ISG15, KDM7A, LGALS13, LUM, MAFG, MAGED2, MAPK6, MARCKS, MAT2A, METRNL, MFAP2, MIF, MMP2, MMP3, MRPS6, NMB, NUFIP2, PDPN, PGAM1, PGAM4, PLAC8, PLIN2, PLTP, POSTN, PRR13, PRRX1, PTTG1IP, PTX3, RGCC, RPL22L1, RRS1, RUNX1, SAP30, SAT1, SFRP2, SFRP4, SGK1, SLC16A1, SLC4A4, SLC7A1, SOX4, SPARC, SQSTM1, SRPX, SRXN1, SUB1, TGIF1, TNFAIP6, TOMM20, TPT1, TRA2B, TSC22D2, TXNRD1, UBAP1, UGCG, VEGFA, VLDLR, YBX3

Column: mmc2.xlsx-doxo_cdkn2a_down-Gene_name
Genes (121): ABLIM1, ADAM33, ADD3, ANGPTL7, ARHGDIA, ASPN, AXL, BGN, BMP2, BTG2, C1QTNF2, CADM3, CALM1, CAMK2N1, CAV1, CCN1, CILP, COL4A5, COL5A3, COX20, CRIP1, CRIP2, CTSD, CTSZ, DBN1, DDAH2, DRAP1, EGR1, EHD2, EMP3, ENPP2, ERF, FAP, FBLN2, FCGRT, FHL1, FOS, GADD45A, GADD45G, GAS1, GSN, GSTM5, HAS1, HDAC7, HES1, HOXA10, HSPA1A, HTRA3, ID3, IER2, IGFBP4, IGFBP6, INMT, IRF1, IRF2BPL, ITIH5, JUNB, KLF2, LRRN4CL, LSP1, LTBP4, MAFF, MAT2B, MFAP5, MICOS10-NBL1, MIDN, MT-ND4, MYOC, NBL1, NFIC, NR4A1, NTRK2, PDLIM2, PENK, PGF, PGRMC1, PI16, PLXDC2, PMP22, POGLUT3, PPP1R15A, PRDX4, PRG4, PTMS, RAMP1, RAMP2, RRAS, RSRP1, S100A1, SBSN, SDC2, SEMA4C, SERPINE2, SMOC2, SOCS1, SOCS3, STMN4, SULF1, TACC1, TECR, TF, TGFBI, TMEFF2, TNFSF9, TNXB, TOPORS, TPPP3, TRIM47, TRIP10, TSC22D3, TSLP, TSPO, TUBA1A, TUBA1B, TUBB, USP2, VIM, VTN, ZEB1, ZFP36, ZNF385A

Column: mmc2.xlsx-abt_up-Gene_name
Genes (661): AARS1, ACADM, ACTN1, ACVRL1, ADAMTS1, ADGRD1, ADH1A, ADH1B, ADH1C, ADIPOR1, ADM, AFF4, AHCYL2, AIG1, AKAP8, AKIRIN2, AKR1B1, ALDH1A2, ALDOA, ANAPC11, ANG, ANGPTL4, ANGPTL7, ANKRD11, ANKRD17, ANP32A, ANP32B, ANXA7, APIP, APOD, ARCN1, ARHGAP24, ARID5A, ARPC1B, ARPC3, ARRDC3, ATF1, ATF3, ATF5, ATG5, ATP5F1A, ATP5F1D, ATP5MC1, ATP5MC2, ATP5MF, ATP5MJ, ATP5PD, ATP6V1B2, ATXN7L3B, AURKAIP1, B2M, BACC1, BAD, BAG6, BAIAP2, BCKDK, BCL3, BCLAF1, BGN, BHLHE40, BIRC6, BNIP3L, BOLA2, BST2, BTG2, BUB3, C1QBP, C3, C4A, C4B, C8orf33, CALR, CALU, CAMK2N1, CANX, CAPRIN1, CAPZB, CBR1, CCAR1, CCDC47, CCL11, CCL13, CCL19, CCL2, CCL7, CCN5, CCND3, CCNI, CCSER2, CCT2, CCT5, CCT8, CD151, CD302, CD44, CD47, CDC42, CDC42SE1, CDK11A, CDK11B, CDK4, CERS2, CFDP1, CFL1, CHMP2B, CHMP3, CHMP6, CHODL, CHP1, CHRDL1, CIB1, CIBAR1, CILP, CISD2, CKAP4, CKB, CLMP, CLNS1A, COL18A1, COL1A1, COL4A1, COL4A2, COL6A3, COMMD8, COPS4, COPS6, COX7A2L, CPE, CRELD2, CRIP1, CRIP2, CRLF1, CRTC2, CSNK2A1, CSNK2B, CSRP1, CTHRC1, CTSD, CTSV, CXCL10, CXCL12, CXCL13, CXCL14, CXCL2, CXCL3, CYGB, CZIB, DAB2IP, DAG1, DAP, DBI, DDB1, DDT, DDX21, DDX24, DENND5B, DES, DLGAP4, DMKN, DNAJB11, DNAJC3, DPH3, DPY30, DPYSL3, DTNBP1, DYNLL1, DYNLRB1, EEA1, EED, EEF1A1, EEF1B2, EEF1D, EEF1G, EEF2, EGR2, EHBP1L1, EHD1, EHD4, EID1, EIF1AD, EIF2S3, EIF3B, EIF3E, EIF3H, EIF3I, EIF4A3, EIF5A, EIF5B, ELF1, ELF2, ELK4, ELN, EMB, EMC3, EMP2, EPC2, ESD, FAM111A, FAM220A, FAM43A, FAU, FDX2, FGFR1OP2, FKBP4, FKBP8, FNDC1, FOS, FOXP1, FTH1, FXYD5, FXYD6, GABARAPL1, GADD45A, GAPDH, GAS6, GBP7, GCLM, GDA, GDI2, GEMIN7, GET4, GGNBP2, GIGYF2, GLUD1, GMFB, GPX1, GPX3, GPX4, GRN, GSTM3, HARS1, HAS1, HDAC2, HDGF, HDLBP, HEG1, HINT1, HK2, HNRNPAB, HNRNPF, HP, HPRT1, HSD11B1, HSD17B10, HSD17B12, HSP90B1, HSPA5, HTRA3, HYPK, IAH1, ID3, IER2, IER3, IFITM3, IFNGR1, IFNGR2, IFT20, IGFBP4, IGFBP6, IGFBP7, IL17RA, IL1R2, IL6, IQGAP1, ISG15, JAK1, JTB, JUND, KDELR1, KIF2A, KLF13, KLF4, KLHDC2, KRTCAP2, LAMTOR2, LBP, LCN2, LDHA, LGALS1, LGALS13, LGALS3, LGALS3BP, LGI2, LGMN, LIFR, LITAF, LLPH, LMAN2, LMNA, LOX, LOXL1, LOXL2, LPAR1, LRP1, LTBR, LY6E, LYAR, LYSMD2, MACF1, MACROH2A1, MAGED2, MANF, MAP4K4, MAP7D1, MAPK9, MBTD1, MEST, MFAP1, MGAT2, MGP, MICOS10-NBL1, MICOS13, MIEN1, MKLN1, MLF2, MMP3, MOB3C, MPC2, MRFAP1, MRPL12, MRPL20, MRPL27, MRPL43, MRPL52, MRPS16, MRPS24, MRPS25, MRPS28, MSRB1, MT-ND2, MT-ND5, MT2A, MTCH1, MTRES1, MXD4, MYD88, MYDGF, MYL9, MZT2A, NBL1, NCBP2, NDN, NDRG1, NDUFAF3, NDUFB5, NDUFC2, NEDD4, NFKBIA, NFYC, NIP7, NMB, NME1, NNMT, NOP10, NOP56, NOX4, NPC2, NPEPPS, NPR1, NR1H3, NR4A2, NRBP1, NSG1, NTRK2, NUCLEOLIN, NUDCD3, NUDT4, NUDT9, OSMR, OSTC, P3H3, P4HA2, PABPC1, PACSIN2, PAK2, PCBP1, PCF11, PDCL, PDIA3, PDIA4, PDIA6, PDLIM2, PEA15, PEBP1, PENK, PFDN1, PFDN5, PHB1, PHB2, PHF11, PHLDA3, PIK3R1, PIM1, PIM3, PIP5K1A, PITPNA, PKIG, PLA1A, PLAC8, PLEC, PLEKHJ1, PLOD2, PNRC1, POSTN, PPIA, PPIC, PPP1CC, PPP1R14B, PPP2CA, PRAF2, PRDX4, PRG4, PRKACB, PRMT1, PROCR, PRRX2, PSMA1, PSMB1, PSMB5, PSMB7, PSMC4, PSMD11, PSMD9, PSME2, PTGIS, PTP4A2, PTTG1IP, PTX3, R3HDM4, RAB11A, RAB2A, RAB34, RAB5C, RAB8A, RAB9A, RAC1, RALY, RAMAC, RAMP1, RASSF3, RCAN1, RELA, RER1, REXO2, RHOB, RHOG, RILPL1, RING1, RNASE4, RND1, RNF10, RPL10, RPL10A, RPL11, RPL12, RPL13A, RPL18, RPL19, RPL21, RPL23, RPL23A, RPL26, RPL27, RPL28, RPL29, RPL30, RPL32, RPL35A, RPL36AL, RPL39, RPL4, RPL5, RPL6, RPL7, RPL7A, RPL8, RPLP0, RPLP1, RPLP2, RPS10, RPS11, RPS12, RPS13, RPS15A, RPS2, RPS20, RPS24, RPS25, RPS26, RPS27A, RPS3, RPS4X, RPS4Y1, RPS6, RPS6KA3, RPS7, RPSA, RRAD, RRAS, RSRC1, RSRP1, S100A10, S100A13, S100A16, S100A4, S100A6, SAE1, SAT1, SAV1, SCARB2, SCN1B, SDF2L1, SEC11C, SEC22B, SEC61A1, SEC61B, SEC61G, SERF2, SERPINA3, SERPINE1, SERPINE2, SERPINH1, SERTAD1, SET, SF1, SF3B4, SFRP1, SFRP4, SH3BP5, SH3GLB1, SIGMAR1, SIRPA, SLBP, SLC10A6, SLC25A3, SLC25A4, SLC25A5, SLC29A1, SLC43A3, SMAD7, SMARCE1, SMPDL3A, SMS, SNED1, SNRPG, SNX21, SNX3, SNX6, SOCS2, SOCS3, SOD1, SOD2, SOD3, SOX4, SP100, SPAG7, SPG21, SPTBN1, SRM, SRP9, SRPX, SRXN1, SSB, SSBP4, SSR2, SSR4, STARD7, STEAP4, STX12, STX7, SUCLG1, SULF2, SURF4, TAF10, TAGLN2, TALDO1, TAX1BP3, TCEAL8, TCF25, TCP11L2, TEN1, TF, TGFB1, TGFB2, TGFBR1, TGFBR2, THBS1, THBS2, THBS4, TIMM13, TIMP1, TIMP4, TINAGL1, TIPRL, TLE5, TLN1, TM4SF1, TM9SF2, TMBIM1, TMBIM4, TMEM100, TMEM14C, TMEM176A, TMEM176B, TMEM242, TMEM248, TMEM258, TNFAIP6, TNFRSF12A, TNRC6B, TOMM5, TOX4, TP53, TPI1, TPM2, TPP2, TPPP3, TPST1, TPT1, TRIB1, TSC22D3, TSLP, TSN, TSPAN4, TTYH2, TUBA1A, TUBA1B, TUBA1C, TUBB, TUBB2B, TUBB6, TXN, TXNIP, TYMS, U2AF2, UBA52, UBE2F, UBE2S, UBXN1, UFM1, UQCRB, UQCRQ, UROD, USE1, USO1, UXS1, VCAN, VCF1, VIM, VMP1, VPS4A, WAPL, WWTR1, XBP1, YBX3, YTHDF2, ZEB1, ZFP36, ZNF32, ZNHIT1, ZYX

Column: mmc2.xlsx-abt_up-Ensembl_gene
Genes (656): AARS1, ACADM, ACTN1, ACVRL1, ADAMTS1, ADGRD1, ADH1A, ADH1B, ADH1C, ADIPOR1, ADM, AFF4, AHCYL2, AIG1, AKAP8, AKIRIN2, AKR1B1, ALDH1A2, ALDOA, ANAPC11, ANG, ANGPTL4, ANGPTL7, ANKRD11, ANKRD17, ANP32A, ANP32B, ANXA7, APIP, APOD, ARCN1, ARHGAP24, ARID5A, ARPC1B, ARPC3, ARRDC3, ATF1, ATF3, ATF5, ATG5, ATP5F1A, ATP5F1D, ATP5MC1, ATP5MC2, ATP5MF, ATP5MJ, ATP5PD, ATP6V1B2, ATXN7L3B, AURKAIP1, B2M, BACC1, BAD, BAG6, BAIAP2, BCKDK, BCL3, BCLAF1, BGN, BHLHE40, BIRC6, BNIP3L, BOLA2, BST2, BTG2, BUB3, C1QBP, C3, C4A, C4B, C8orf33, CALR, CALU, CAMK2N1, CANX, CAPRIN1, CAPZB, CBR1, CCAR1, CCDC47, CCL11, CCL13, CCL19, CCL2, CCL7, CCN5, CCND3, CCNI, CCSER2, CCT2, CCT5, CCT8, CD151, CD302, CD44, CD47, CDC42, CDC42SE1, CDK11A, CDK11B, CDK4, CERS2, CFDP1, CFL1, CHMP2B, CHMP3, CHMP6, CHODL, CHP1, CHRDL1, CIB1, CIBAR1, CILP, CISD2, CKAP4, CKB, CLMP, CLNS1A, COL18A1, COL1A1, COL4A1, COL4A2, COL6A3, COMMD8, COPS4, COPS6, COX7A2L, CPE, CRELD2, CRIP1, CRIP2, CRLF1, CRTC2, CSNK2A1, CSNK2B, CSRP1, CTHRC1, CTSD, CTSV, CXCL10, CXCL12, CXCL13, CXCL14, CXCL2, CXCL3, CYGB, CZIB, DAB2IP, DAG1, DAP, DBI, DDB1, DDT, DDX21, DDX24, DENND5B, DES, DLGAP4, DMKN, DNAJB11, DNAJC3, DPH3, DPY30, DPYSL3, DTNBP1, DYNLL1, DYNLRB1, EEA1, EED, EEF1A1, EEF1B2, EEF1D, EEF1G, EEF2, EGR2, EHBP1L1, EHD1, EHD4, EID1, EIF1AD, EIF2S3, EIF3B, EIF3E, EIF3H, EIF3I, EIF4A3, EIF5A, EIF5B, ELF1, ELF2, ELK4, ELN, EMB, EMC3, EMP2, EPC2, ESD, FAM111A, FAM220A, FAM43A, FAU, FDX2, FGFR1OP2, FKBP4, FKBP8, FNDC1, FOS, FOXP1, FTH1, FXYD5, FXYD6, GABARAPL1, GADD45A, GAPDH, GAS6, GBP7, GCLM, GDA, GDI2, GEMIN7, GET4, GGNBP2, GIGYF2, GLUD1, GMFB, GPX1, GPX3, GPX4, GRN, GSTM3, HARS1, HAS1, HDAC2, HDGF, HDLBP, HEG1, HINT1, HK2, HNRNPAB, HNRNPF, HP, HPRT1, HSD11B1, HSD17B10, HSD17B12, HSP90B1, HSPA5, HTRA3, HYPK, IAH1, ID3, IER2, IER3, IFITM3, IFNGR1, IFNGR2, IFT20, IGFBP4, IGFBP6, IGFBP7, IL17RA, IL1R2, IL6, IQGAP1, ISG15, JAK1, JTB, JUND, KDELR1, KIF2A, KLF13, KLF4, KLHDC2, KRTCAP2, LAMTOR2, LBP, LCN2, LDHA, LGALS1, LGALS13, LGALS3, LGALS3BP, LGI2, LGMN, LIFR, LITAF, LLPH, LMAN2, LMNA, LOX, LOXL1, LOXL2, LPAR1, LRP1, LTBR, LY6E, LYAR, LYSMD2, MACF1, MACROH2A1, MAGED2, MANF, MAP4K4, MAP7D1, MAPK9, MBTD1, MEST, MFAP1, MGAT2, MGP, MICOS13, MIEN1, MKLN1, MLF2, MMP3, MOB3C, MPC2, MRFAP1, MRPL12, MRPL20, MRPL27, MRPL43, MRPL52, MRPS16, MRPS24, MRPS25, MRPS28, MSRB1, MT2A, MTCH1, MTRES1, MXD4, MYD88, MYDGF, MYL9, MZT2A, NCBP2, NDN, NDRG1, NDUFAF3, NDUFB5, NDUFC2, NEDD4, NFKBIA, NFYC, NIP7, NMB, NME1, NNMT, NOP10, NOP56, NOX4, NPC2, NPEPPS, NPR1, NR1H3, NR4A2, NRBP1, NSG1, NTRK2, NUCLEOLIN, NUDCD3, NUDT4, NUDT9, OSMR, OSTC, P3H3, P4HA2, PABPC1, PACSIN2, PAK2, PCBP1, PCF11, PDCL, PDIA3, PDIA4, PDIA6, PDLIM2, PEA15, PEBP1, PENK, PFDN1, PFDN5, PHB1, PHB2, PHF11, PHLDA3, PIK3R1, PIM1, PIM3, PIP5K1A, PITPNA, PKIG, PLA1A, PLAC8, PLEC, PLEKHJ1, PLOD2, PNRC1, POSTN, PPIA, PPIC, PPP1CC, PPP1R14B, PPP2CA, PRAF2, PRDX4, PRG4, PRKACB, PRMT1, PROCR, PRRX2, PSMA1, PSMB1, PSMB5, PSMB7, PSMC4, PSMD11, PSMD9, PSME2, PTGIS, PTP4A2, PTTG1IP, PTX3, R3HDM4, RAB11A, RAB2A, RAB34, RAB5C, RAB8A, RAB9A, RAC1, RALY, RAMAC, RAMP1, RASSF3, RCAN1, RELA, RER1, REXO2, RHOB, RHOG, RILPL1, RING1, RNASE4, RND1, RNF10, RPL10, RPL10A, RPL11, RPL12, RPL13A, RPL18, RPL19, RPL21, RPL23, RPL23A, RPL26, RPL27, RPL28, RPL29, RPL30, RPL32, RPL35A, RPL36AL, RPL39, RPL4, RPL5, RPL6, RPL7, RPL7A, RPL8, RPLP0, RPLP1, RPLP2, RPS10, RPS11, RPS12, RPS13, RPS15A, RPS2, RPS20, RPS24, RPS25, RPS26, RPS27A, RPS3, RPS4X, RPS4Y1, RPS6, RPS6KA3, RPS7, RPSA, RRAD, RRAS, RSRC1, RSRP1, S100A10, S100A13, S100A16, S100A4, S100A6, SAE1, SAT1, SAV1, SCARB2, SCN1B, SDF2L1, SEC11C, SEC22B, SEC61A1, SEC61B, SEC61G, SERF2, SERPINA3, SERPINE1, SERPINE2, SERPINH1, SERTAD1, SET, SF1, SF3B4, SFRP1, SFRP4, SH3BP5, SH3GLB1, SIGMAR1, SIRPA, SLBP, SLC10A6, SLC25A3, SLC25A4, SLC25A5, SLC29A1, SLC43A3, SMAD7, SMARCE1, SMPDL3A, SMS, SNED1, SNRPG, SNX21, SNX3, SNX6, SOCS2, SOCS3, SOD1, SOD3, SOX4, SP100, SPAG7, SPG21, SPTBN1, SRM, SRP9, SRPX, SRXN1, SSB, SSBP4, SSR2, SSR4, STARD7, STEAP4, STX12, STX7, SUCLG1, SULF2, SURF4, TAF10, TAGLN2, TALDO1, TAX1BP3, TCEAL8, TCF25, TCP11L2, TEN1, TF, TGFB1, TGFB2, TGFBR1, TGFBR2, THBS1, THBS2, THBS4, TIMM13, TIMP1, TIMP4, TINAGL1, TIPRL, TLE5, TLN1, TM4SF1, TM9SF2, TMBIM1, TMBIM4, TMEM100, TMEM14C, TMEM176A, TMEM176B, TMEM242, TMEM248, TMEM258, TNFAIP6, TNFRSF12A, TNRC6B, TOMM5, TOX4, TP53, TPI1, TPM2, TPP2, TPPP3, TPST1, TPT1, TRIB1, TSC22D3, TSLP, TSN, TSPAN4, TTYH2, TUBA1A, TUBA1B, TUBA1C, TUBB, TUBB2B, TUBB6, TXN, TXNIP, TYMS, U2AF2, UBA52, UBE2F, UBE2S, UBXN1, UFM1, UQCRB, UQCRQ, UROD, USE1, USO1, UXS1, VCAN, VCF1, VIM, VMP1, VPS4A, WAPL, WWTR1, XBP1, YBX3, YTHDF2, ZEB1, ZFP36, ZNF32, ZNHIT1, ZYX

Column: mmc2.xlsx-abt_up-Gene_old_names
Genes (162): ADGRD1, ADH1A, ADH1B, ADH1C, AKIRIN2, ANXA7, ARCN1, ATG5, ATP5MC1, BAG6, C1QBP, CBR1, CCL11, CCL13, CCL19, CCT8, CD47, CDK11B, CERS2, CFL1, CHODL, CHRDL1, CIBAR1, CKB, CLNS1A, COL18A1, CSRP1, CTSD, CTSV, CXCL13, CXCL14, CXCL2, CXCL3, DNAJC3, DPH3, DYNLL1, DYNLRB1, EEF2, EGR2, EHD1, EHD4, EIF2S3, EIF3B, EIF3H, EIF3I, EIF4A3, EMC3, FDX2, FNDC1, FTH1, GADD45A, GAPDH, GAS6, GCLM, GET4, GGNBP2, GLUD1, HAS1, HDLBP, HNRNPAB, HNRNPF, HPRT1, HSPA5, HYPK, IFNGR1, IFNGR2, IL17RA, IL1R2, IL6, ISG15, JAK1, KIF2A, LAMTOR2, LGALS2, LGMN, LLPH, LMAN2, LTBR, MANF, MAPK9, MIEN1, MOB3C, MPC2, MRPL12, MSRB1, MT-ND2, MT-ND5, MZT2A, NDRG1, NDUFAF3, NFKBIA, NOP10, NOP56, NR4A2, NRBP1, P3H3, PDIA3, PDIA6, PIM1, PITPNA, PNRC1, PPP1R14B, PRG4, PRMT1, PSMC4, PTP4A2, PTX3, R3HDM4, RAB2A, RAB5C, RAB9A, RCAN1, RELA, RHOG, RPL10A, RPL13A, RPL29, RPL36A, RPL39, RPL6, RPLP2, RPS4Y1, RPSA, RSRP1, S100A6, SAT1, SCARB2, SEC11C, SEC22B, SERPINA3, SF1, SIGMAR1, SIRPA, SLC25A3, SLC25A5, SLC29A1, SMS, SNX21, SRM, SRXN1, STEAP4, TEN1, TGFBR2, TIMM13, TINAGL1, TM4SF1, TMEM14C, TMEM242, TMEM248, TMEM258, TOMM5, TPM2, TSC22D3, TSPAN4, TUBA1C, UFM1, UQCRB, VCAN, VMP1, XBP1, YBX3, ZNHIT1

Column: mmc2.xlsx-abt_down-Gene_name
Genes (424): ABCA8, ABI3BP, ACAP2, ACKR3, ACTB, ADAMTS5, ADGRL4, ADRB2, AEBP1, AGMO, AHNAK2, AKAP12, ALYREF, ANXA3, AP1S2, APOE, APP, ARHGAP17, ARHGAP20, ARHGAP5, ARID1B, ARIH1, ARL6IP1, ASPN, ATAD1, ATP2B1, ATP5ME, ATP6AP2, ATP6V1G1, ATRAID, AUTS2, AZIN1, BHLHE41, BLOC1S4, BMP1, BMP2, BMPR2, BTG1, C1D, C1QTNF2, C6orf62, CA8, CALCRL, CALM2, CAMK1, CAMK2D, CAMTA1, CAPZA2, CAV2, CBX3, CCL13, CCL2, CCN1, CCNT2, CCT7, CD36, CD81, CDC50A, CDH5, CDKN1C, CDKN2A, CEP15, CFH, CIAO2B, CIRBP, CLEC3B, CLTC, CNOT4, COL1A1, COL1A2, COL3A1, COL5A3, COPB1, COPS5, COPZ1, COQ10B, COXFA4L2, CP, CPEB4, CPXM1, CPXM2, CPZ, CREBBP, CRYAB, CTNNBIP1, CTSK, CXCL12, DACT1, DACT2, DBI, DDB1, DDR2, DDX3Y, DDX6, DENND5A, DKK2, DNAJA1, DNAJA4, DNAJB1, DNAJB4, DNAJB9, DPEP1, DPM1, DPYSL2, DUSP1, ECM1, ECM2, ECSCR, EFNA1, EFR3A, EGFL6, EGFR, EHD2, EIF3M, EMC2, ENY2, ERRFI1, ETS2, F3, FBLN1, FBLN5, FBLN7, FBXO30, FDPS, FDX1, FGF7, FKBP3, FLRT2, FNIP1, FST, FTL, FUBP1, G0S2, GABARAPL2, GADD45G, GASK1B, GCLC, GEM, GGH, GJA1, GLTP, GNA13, GNAI3, GNG11, GPC3, GRB10, GSN, GSTM1, H1-0, HDIP1, HERPUD1, HES1, HIF1A, HIVEP2, HK2, HMCN2, HMGCS1, HMGN3, HMOX1, HNRNPK, HNRNPLL, HNRNPR, HNRNPU, HPCAL1, HSP90AA1, HSPA1A, HSPA1B, HSPA5, HSPA8, HSPB1, HSPD1, HSPE1, HSPH1, HUWE1, IDH1, IDNK, IER2, IFT43, IGF1R, IGFBP3, IGFBP5, IMMT, INSIG1, IRF2BP2, IRS2, IST1, ITGA6, ITIH5, ITM2A, JMJD1C, JUN, JUNB, KCTD12, KDM2A, KDM6B, KDM7A, KDSR, KHDC4, KIF1B, KMT2C, KRCC1, KRIT1, KRTDAP, LAMA2, LAMB1, LAMP2, LIMCH1, LIN7C, LPP, LUM, LY96, MAFF, MAFK, MAN1A1, MAP1B, MAP3K1, MARCKS, MARF1, MAT2A, MATR3, MBNL1, MED10, MED13, MED21, MED7, METAP2, MGST3, MMP2, MORF4L1, MPZL1, MRPL42, MSMO1, MT-CO1, MT-CO3, MT-CYB, MT-ND4L, MYCBP2, MYOC, NAA15, NAA50, NAV1, NCKAP1, NDUFB2, NFAT5, NFIA, NFIC, NFKB1, NFKBIZ, NID2, NKTR, NOTCH2, NOVA1, NPTN, NR3C1, NR4A1, NRIP1, NRP1, NUFIP2, NUPR1, OGN, OSBPL9, OTUD1, OXCT1, PAM, PBRM1, PCBD2, PCDH18, PCM1, PDGFA, PDS5B, PENK, PGF, PHLDA1, PI15, PI16, PID1, PIK3R1, PIP4P1, PJA2, PLAGL1, PLIN2, PLSCR4, PLTP, PNISR, POLR1H, PPP1CB, PPP1R15A, PPP2R1A, PPP6C, PRMT2, PROS1, PRRC2C, PRRX1, PRSS23, PSMB8, PSMD1, PTN, PTP4A1, PTPN12, PURB, QKI, QPCT, R3HDM1, RAB11B, RAB5A, RAD23A, RALBP1, RAMP1, RAP1A, RAP1B, RAPGEF6, RBFOX2, RBM6, RBMS3, RBP1, RBPJ, RCHY1, RCN2, REEP3, RGMB, RNF13, RNF130, RNFT1, RSBN1L, RXYLT1, SCN7A, SDCBP, SEMA3C, SERPINF1, SET, SGK1, SKIL, SLC38A10, SLC5A3, SLIT3, SMAP1, SMARCA2, SMCO4, SMOC2, SNAPC5, SNTB2, SPARC, SPRY2, SPTSSA, SPTY2D1, SRPK2, SRPX, SRRM2, SRSF7, SRSF9, SRXN1, STARD3NL, STIP1, STK24, STMN4, STXBP1, SULF1, SULT1E1, SVEP1, SVIL, SWT1, TAF7, TALDO1, TAOK3, TCF7L2, TEN1, TGFB2, TGFBI, TIMM17A, TIMM8B, TIPARP, TM2D1, TM9SF2, TMED10, TMED5, TMED7, TMEM237, TMEM256, TMEM263, TMEM41B, TMEM43, TNFRSF1A, TNXB, TOP1, TOP2B, TOR1AIP2, TP53I13, TRA2B, TRIM35, TRIOBP, TRPM7, TSC22D1, TSC22D2, TSHZ1, TVP23B, UBAP1, UBB, UBC, UBE2B, UBE2L3, UBE2L6, UBE2V2, UGCG, UQCC3, VAMP7, VAPB, VLDLR, VPS35, WASF2, WDR26, WIPF1, WNK1, WNT5A, WSB1, YOD1, ZC3H15, ZCCHC24, ZCRB1, ZDHHC20, ZEB2, ZFAND6, ZFHX3, ZFP36L1, ZFP36L2

Column: mmc2.xlsx-abt_down-Ensembl_gene
Genes (422): ABCA8, ABI3BP, ACAP2, ACKR3, ACTB, ADAMTS5, ADGRL4, ADRB2, AEBP1, AGMO, AHNAK2, AKAP12, ALYREF, ANXA3, AP1S2, APOE, APP, ARHGAP17, ARHGAP20, ARHGAP5, ARID1B, ARIH1, ARL6IP1, ASPN, ATAD1, ATP2B1, ATP5ME, ATP6AP2, ATP6V1G1, ATRAID, AUTS2, AZIN1, BHLHE41, BLOC1S4, BMP1, BMP2, BMPR2, BTG1, C1D, C1QTNF2, C6orf62, CA8, CALCRL, CALM2, CAMK1, CAMK2D, CAMTA1, CAPZA2, CAV2, CBX3, CCL13, CCL2, CCN1, CCNT2, CCT7, CD36, CD81, CDC50A, CDH5, CDKN1C, CDKN2A, CEP15, CFH, CIAO2B, CIRBP, CLEC3B, CLTC, CNOT4, COL1A1, COL1A2, COL3A1, COL5A3, COPB1, COPS5, COPZ1, COQ10B, COXFA4L2, CP, CPEB4, CPXM1, CPXM2, CPZ, CREBBP, CRYAB, CTNNBIP1, CTSK, CXCL12, DACT1, DACT2, DBI, DDB1, DDR2, DDX3Y, DDX6, DENND5A, DKK2, DNAJA1, DNAJA4, DNAJB1, DNAJB4, DNAJB9, DPEP1, DPM1, DPYSL2, DUSP1, ECM1, ECM2, ECSCR, EFNA1, EFR3A, EGFL6, EGFR, EHD2, EIF3M, EMC2, ENY2, ERRFI1, ETS2, F3, FBLN1, FBLN5, FBLN7, FBXO30, FDPS, FDX1, FGF7, FKBP3, FLRT2, FNIP1, FST, FTL, FUBP1, G0S2, GABARAPL2, GADD45G, GASK1B, GCLC, GEM, GGH, GJA1, GLTP, GNA13, GNAI3, GNG11, GPC3, GRB10, GSN, GSTM1, H1-0, HDIP1, HERPUD1, HES1, HIF1A, HIVEP2, HK2, HMCN2, HMGCS1, HMGN3, HMOX1, HNRNPK, HNRNPLL, HNRNPR, HNRNPU, HPCAL1, HSP90AA1, HSPA1A, HSPA1B, HSPA5, HSPA8, HSPB1, HSPD1, HSPE1, HSPH1, HUWE1, IDH1, IDNK, IER2, IFT43, IGF1R, IGFBP3, IGFBP5, IMMT, INSIG1, IRF2BP2, IRS2, IST1, ITGA6, ITIH5, ITM2A, JMJD1C, JUN, JUNB, KCTD12, KDM2A, KDM6B, KDM7A, KDSR, KHDC4, KIF1B, KMT2C, KRCC1, KRIT1, KRTDAP, LAMA2, LAMB1, LAMP2, LIMCH1, LIN7C, LPP, LUM, LY96, MAFF, MAFK, MAN1A1, MAP1B, MAP3K1, MARCKS, MARF1, MAT2A, MATR3, MBNL1, MED10, MED13, MED21, MED7, METAP2, MGST3, MMP2, MORF4L1, MPZL1, MRPL42, MSMO1, MYCBP2, MYOC, NAA15, NAA50, NAV1, NCKAP1, NDUFB2, NFAT5, NFIA, NFIC, NFKB1, NFKBIZ, NID2, NKTR, NOTCH2, NOVA1, NPTN, NR3C1, NR4A1, NRIP1, NRP1, NUFIP2, NUPR1, OGN, OSBPL9, OTUD1, OXCT1, PAM, PBRM1, PCBD2, PCDH18, PCM1, PDGFA, PDS5B, PENK, PGF, PHLDA1, PI15, PI16, PID1, PIK3R1, PIP4P1, PJA2, PLAGL1, PLIN2, PLSCR4, PLTP, PNISR, POLR1H, PPP1CB, PPP1R15A, PPP2R1A, PPP6C, PRMT2, PROS1, PRRC2C, PRRX1, PRSS23, PSMB8, PSMD1, PTN, PTP4A1, PTPN12, PURB, QKI, QPCT, R3HDM1, RAB11B, RAB5A, RAD23A, RALBP1, RAMP1, RAP1A, RAP1B, RAPGEF6, RBFOX2, RBM6, RBMS3, RBP1, RBPJ, RCHY1, RCN2, REEP3, RGMB, RNF13, RNF130, RNFT1, RSBN1L, RXYLT1, SCN7A, SDCBP, SEMA3C, SEPTIN2, SEPTIN7, SERPINF1, SET, SGK1, SKIL, SLC38A10, SLC5A3, SLIT3, SMAP1, SMARCA2, SMCO4, SMOC2, SNAPC5, SNTB2, SPARC, SPRY2, SPTSSA, SPTY2D1, SRPK2, SRPX, SRRM2, SRSF7, SRSF9, SRXN1, STARD3NL, STIP1, STK24, STMN4, STXBP1, SULF1, SULT1E1, SVEP1, SVIL, SWT1, TAF7, TALDO1, TAOK3, TCF7L2, TEN1, TGFB2, TGFBI, TIMM17A, TIMM8B, TIPARP, TM2D1, TM9SF2, TMED10, TMED5, TMED7, TMEM237, TMEM256, TMEM263, TMEM41B, TMEM43, TNFRSF1A, TNXB, TOP1, TOP2B, TOR1AIP2, TP53I13, TRA2B, TRIM35, TRIOBP, TRPM7, TSC22D1, TSC22D2, TSHZ1, TVP23B, UBAP1, UBB, UBC, UBE2B, UBE2L3, UBE2L6, UBE2V2, UGCG, UQCC3, VAMP7, VAPB, VLDLR, VPS35, WASF2, WDR26, WIPF1, WNK1, WNT5A, WSB1, YOD1, ZC3H15, ZCCHC24, ZCRB1, ZDHHC20, ZEB2, ZFAND6, ZFHX3, ZFP36L1, ZFP36L2

Column: mmc2.xlsx-abt_down-Gene_old_names
Genes (141): ACAP2, ADGRL4, ADRB2, AGMO, AHNAK2, ALYREF, ANXA3, APP, ARHGAP5, ARL6IP1, ATP6AP2, ATRAID, AZIN1, BHLHE41, BLOC1S4, BMP1, BMP2, BMPR2, BRF1, BRF2, CA8, CAMK2D, CCL13, CCN1, CD81, CDC50A, CLEC3B, CLTC, CNOT4, COL3A1, COPB1, COPZ1, CPXM1, CREBBP, CRYAB, DACT2, DDX3Y, DDX6, DENND5A, DNAJB1, DNAJB9, DUSP1, EGFL6, EGFR, EHD2, EIF3M, FDX1, FUBP1, GASK1B, GPC3, H1-0, HES1, HMGCS1, HMGN3, HNRNPK, HNRNPLL, HNRNPR, HSPA5, HSPA8, HSPD1, IDNK, IFT43, JMJD1C, KCTD12, KDM2A, KDM6B, KDM7A, KDSR, KMT2C, KRIT1, LAMA2, LUM, MAP3K1, MARF1, MATR3, MBNL1, MED13, MED21, MED7, MSMO1, MT-CO1, MT-CO3, MT-CYB, MT-ND4L, MYOC, NAA15, NFIC, NPTN, OTUD1, OXCT1, PDS5B, PGF, PJA2, PLIN2, PRMT2, PROS1, PRRX1, PSMB8, PTN, R3HDM1, RAB5A, RAPGEF6, RBFOX2, RCHY1, REEP3, SCN7A, SEMA3C, SEPTIN7, SERPINF1, SGK1, SLIT3, SMARCA2, SMCO4, SPARC, SPTSSA, SRSF7, SRSF9, SRXN1, SULT1E1, SVEP1, SWT1, TAF7, TCF4, TEN1, TMEM237, TMEM256, TMEM263, TMEM43, TNFRSF1A, TRA2B, TRIOBP, TSC22D1, TSHZ1, UBAP1, UQCC3, VAMP7, WIPF1, ZCCHC24, ZEB2, ZFAND6, ZFHX3

Column: mmc3.xlsx-sat_doxo_CDKN1A_up-Gene_name
Caption: Table S4. SCs –List of differentially expressed genes from either p16 or p21 expressing clusters after applying following filters p value of <0.05, average logFC <= -0.25 or >=0.25, and upregulated in Doxo vs. PBS and concurrently downregulated in Doxo+ABT vs. Doxo
Genes (201): ACOT13, ADAMTS9, AKAP9, ANAPC13, ANGPTL4, ANKRA2, ANKRD13C, ANTKMT, AP3S1, APLP2, ARF6, ARPC1A, ARPC1B, ARPC2, ARPP19, ASB5, ATP1A1, ATP1B3, ATP5MC3, ATP5PD, ATXN2L, B2M, BPTF, BUB3, C19orf25, C3orf38, C6orf62, CALM2, CAMK2N1, CAV1, CD200, CD63, CD9, CDC42EP4, CDKN1A, CDKN2C, CENPM, CFL1, CHMP4B, CNKSR3, COG4, COX6B1, CRABP2, CREBBP, CRYAB, CSDE1, CSTB, CUEDC2, CYSTM1, DBI, DDX1, DRP2, DYNLL1, EFHD1, EGR1, EIF4EBP1, EIF5B, EIF6, ERH, ETS2, FAM110B, FBXW2, FOXP1, FUCA1, FXYD3, FXYD6, GABARAPL1, GABARAPL2, GAL, GATM, GGA1, GMNN, GPM6B, H1-4, H2AX, H2AZ1, H3-3B, HBEGF, HEY1, HIRIP3, HMGB2, HMGCR, HMGCS1, HMOX1, HNRNPAB, HSP90AA1, HSPA1B, HSPA9, HSPE1, IER5, IL10RB, ITGB8, KIF5B, KLF9, MAFF, MAPRE1, MARCKSL1, MAT2A, MBP, MCL1, METAP2, MIA3, MICOS10, MPZ, MRPL52, MSMO1, MT-ND3, MT1A, MT1B, MT1E, MT1F, MT1G, MT1H, MT1M, MT1X, MTHFD2L, MTPN, MXD3, MYL6, MYOD1, NCMAP, NDFIP2, NDRG1, NDUFA12, NELFE, NFKBIA, NHP2, NKTR, NR4A2, ODC1, PCBP1, PISD, PITX2, PLAAT3, PLP1, PLPP1, PLPP3, PMP22, POU3F1, PPP1R9A, PPWD1, PRKAB2, PRNP, PRPF38B, PSMD7, PTPRE, QKI, RASAL2, RBFOX2, RBMS1, REEP5, RELN, RGCC, RHOQ, RNF7, RPF1, S100B, SAP18, SAT1, SEC11C, SEMA3B, SERPINE2, SKP1, SLC3A2, SLC41A1, SLC7A1, SLC7A11, SLC9A8, SMIM7, SNRPE, SOWAHC, SOX10, SPACDR, SPC25, STMN1, SUB1, SYAP1, SYNGR1, TIMP3, TMED10, TOMM7, TRA2A, TSC22D2, TSC22D4, TSPAN15, TUBB, TYMS, U2AF1, UBE2B, UBE2S, UBL3, UQCR10, VAPA, VCAM1, VRK3, VWA1, WDR89, YTHDF2, YWHAH, YWHAZ, ZNF638

Column: mmc3.xlsx-sat_doxo_CDKN1A_down-Gene_name
Genes (357): ABCG2, ABI3BP, ACIN1, ACTA1, ACTB, ACTN4, ADD3, ADSS2, AGPAT4, AKR1A1, ALDOA, ANK1, ANTKMT, ANXA11, ANXA2, AP1AR, AP3S1, ARF1, ARF5, ARMCX2, ARMCX3, ARPC4, ASAH1, ATP2B4, ATP2C1, ATP5F1B, ATP6V0E1, AUH, AXL, BCAP31, BGN, BIRC6, BMP1, BMPR2, BNIP2, BOC, BTG2, BZW1, C2, CACYBP, CALD1, CALM3, CAMK2D, CAPZA2, CARD19, CAV2, CBX3, CCL19, CCN1, CCND1, CCNL2, CCNT2, CCT2, CCT7, CD302, CD44, CD82, CDC16, CDC42EP5, CDK12, CDK17, CETN2, CFH, CHIC2, CHRDL2, CLDN1, CLIC1, CLSTN1, CMAS, CMTM6, CNN3, COL5A2, COL6A1, COMMD1, COPA, COPS6, COX5A, COX6B1, CPE, CR1L, CREB3L1, CRIP1, CRIP2, CRLF1, CSNK1D, CTSO, CXCL2, CYB5A, CYC1, CYGB, DAPK2, DCAKD, DCTN3, DDX41, DDX50, DHRS3, DIABLO, DNAJA4, DNAJB4, DNAJC1, DNAJC15, DNAJC8, DUSP1, EBF1, ECM2, EEA1, EEF1G, EGFL6, EI24, EIF2B2, EIF4G1, EMP3, ENO3, ENTR1, ERCC1, ESYT2, F2R, FGL2, FHL1, FKBP1A, FMO2, FOS, FSTL1, GAMT, GAPDH, GAS6, GATAD1, GATAD2B, GGNBP2, GJA1, GLRX3, GNA13, GNAI3, GPBP1, GPC6, GPM6A, GPX1, GPX3, GRN, GSPT1, GTF3C2, GXYLT2, HDLBP, HIBADH, HM13, HMG20B, HNRNPLL, HSBP1, HSPD1, ID1, ID3, IDH3B, IDH3G, IER2, IER3IP1, IFITM1, IFITM3, IGFBP4, IGFBP6, IGFBP7, IL33, INSIG2, IPO7, ISLR, ITGB1, ITGB4, JUNB, KCNJ2, KDELR2, KDM6B, KLF2, KRCC1, LAMTOR1, LASP1, LITAF, LRP10, LRRC8A, LSM7, LYPD2, MACF1, MAGT1, MAP1B, MAP7D1, MARF1, MAT2B, MCU, MDH2, MEST, MGST1, MICOS10, MID1, MLF2, MOSPD1, MOXD1, MRPL13, MRPL15, MRPL27, MRPS28, MTPN, MYEF2, MYF5, MYL11, NARS1, NCKAP1, NDUFB2, NDUFS3, NDUFS4, NFIA, NFKBIA, NFU1, NHERF2, NINJ1, NME2, NPM1, NPPC, NR2F2, NRP1, NUPR1, NUS1, OXCT1, PA2G4, PALM2AKAP2, PAM16, PAX7, PCM1, PDLIM2, PDLIM4, PEX19, PHB2, PHF3, PHIP, PHPT1, PINK1, PKM, PLS3, POSTN, PPIC, PPP1CC, PPP1R15A, PRDX3, PRMT1, PROX1, PSMA2, PSMD4, PSMD8, PTHLH, PTP4A1, PUM1, PXDC1, RAB18, RABAC1, RARRES2, RASGRP2, REEP3, RHOH, RHOJ, RHOT1, RNF11, RNF115, RPL22, RUNX1T1, RWDD1, S100A11, S100A6, SARAF, SARNP, SDC4, SDF2, SEC61B, SERINC1, SERP1, SERPING1, SERPINH1, SF3B5, SFRP5, SH3BGRL, SIK1, SKIL, SLBP, SLC10A6, SLC16A1, SLC48A1, SMC6, SMG6, SMIM19, SMU1, SNX6, SOCS3, SPATS2L, SPOP, SPRY1, SS18, SSH2, SSPN, SSR1, SSR2, SSR3, STARD3NL, STK24, STUB1, SUCLA2, SUCLG1, SWI5, TAGLN2, TANC1, TAP2, TAPBP, TCEAL8, TDP2, TEAD1, TIPIN, TLE5, TM9SF3, TMA7, TMED7, TMEM160, TMEM47, TMEM50A, TMEM59, TMX1, TNFRSF12A, TOB2, TPM1, TPM3, TPP1, TPP2, TPPP3, TRAF2, TRAM1, TRAP1, TRAPPC2L, TSC22D3, TSPAN31, TSPO, TTC1, TTC3, TUBB6, TXNDC16, TXNRD1, UBA2, UBE2G1, VAPB, VCP, VDAC1, VDAC2, VMA21, VTN, WDR44, WLS, WSB1, WTAP, XBP1, YIF1B, ZBTB38, ZFP36, ZFR, ZSCAN26
